Gene lists read by software from the paper's tables and supplementary files (Rummagene). Names were converted to human gene symbols, whatever the organism studied; row order is not kept.

Genes (1173): UNC5CL, BIRC7, TMEM176B, LAG3, FGFR2, SERINC2, ANXA2, CEBPD, TMEM123, TSPAN4, NDUFB6, PSME2, HNRNPA1, CALD1, DMKN, SERPINH1, HMCN1, RAC1, PSMB8, SNX8, CYP24A1, H2AC11, HAS3, RBIS, FARP1, SLC25A4, SNAI1, ZFAND5, ACP5, NPM1, SCAMP4, RARRES1, GALNT14, DSC2, PSMA7, XAF1, WDR41, SCGN, SPOCK2, EIF6, SPON2, MMP2, TMX4, NR2F6, ENPEP, PSMB9, CDC42BPA, ELF4, NME4, RBMS1, TRABD2B, RPS5, HCFC1R1, ISYNA1, BTN3A2, ISG15, KDELR2, PEF1, NAPSA, TMEM132C, TMEM256, RPS7, PPP4R1, PEX11G, PCOLCE, OSGIN2, RPL18, RIGI, PDXK, MT1A, IFITM2, EPB41L2, NCEH1, AKR1B1, HSD17B7, RPS21, ANKRD11, JAG1, EREG, PPP2R5B, PLAC8, BNIP3, NME3, ARID5B, BEX4, ATP6V0C, GYPC, SMIM3, CD2AP, WFDC2, ELOVL5, ORAI2, ECH1, ME1, BTG1, ARRDC1, LOX, SLC16A4, PTPN14, EIF3L, LGALS4, PPIB, ASMTL, SLIT2, PLPP1, DNASE2, SAA1, PLIN3, CASP1, PRDX1, NAP1L1, HAUS4, TMSB4X, CISH, RHOB, SCAND1, NEK6, UBE2D1, PPP1R14D, LMO7, CLDND1, PSMC2, B2M, COTL1, PLAAT4, RPS12, SEMA3C, KLHL35, UBE2L6, DHCR7, SERINC1, TAP1, UBC, MITF, ZC3H7A, NFATC2, CGN, HLA-A, HPS1, SERPINB6, PEA15, PLSCR1, PSMA4, LCN2, DAPK1, RPS15, DUSP1, FAM107A, ZMYND8, TRIM56, MYO5C, NHSL3, GCNT2, PSMB5, GSE1, SMARCC1, RAB9A, RPGRIP1L, KIF12, CLDN10, SGK1, COL26A1, NDUFAF6, DPP4, TM4SF4, DHRS1, DOCK11, KRT8, ACSM2A, CXCL5, NIN, LMTK2, TFPI, SDC4, FBXL3, L1CAM, ADGRE1, ADGRG6, FZD4, FBXL2, SSC5D, LGALS2, LIMA1, MGST2, TYMP, SEPTIN7, H4C8, MOAP1, C4B, SAT1, SLC25A27, PROCR, ANK1, CEP15, GRHPR, REEP5, S100A4, RPL5, PPP1R14B, CXCL16, CLMP, NOL3, NUPR1, FAM110A, TEX9, EPS8, PSIP1, MRPL15, P3H4, FLNA, COL16A1, NOTCH3, HIP1R, SULF2, FNIP2, SMARCB1, SLC66A3, LEPROT, RNF181, SSBP1, CMTM3, RNF24, ANXA5, PABPC1, SBSPON, TMA7, LGALS1, COMT, IFITM1, CHCHD2, TRAF2, DDX3X, CP, PYGL, VTI1A, CCDC74B, TWSG1, ITM2C, WLS, APP, SERPING1, TACSTD2, BDH2, ZBTB38, ZNF85, LIPG, RPS8, PSMG3, HINT1, AGRN, SH3KBP1, NOP16, RNASE4, EMP1, FADS1, STOML2, NFKBIZ, LNPEP, RPL7A, CLDN3, HNRNPDL, SEC62, JADE1, CCT8, TK1, ARGLU1, RNF7, ASPHD1, FRY, MT1G, CAPG, TNFRSF11B, SOX4, LTBP4, PCBD1, TES, MRPS6, EPB41L1, SLC25A6, SFRP2, ORAI3, SIK2, PNP, IRF7, MAOB, THBS1, PRKCSH, GBP2, TM4SF18, CDH3, SLC25A5, WARS1, PSMB1, ENY2, LRRC23, HSPA2, KRT7, RAMP1, KCNK15, IGFBP6, UBTF, LBH, CAV2, PLA2G7, CKB, ACOT2, HOXC9, GADD45A, EEF2, ENO1, PFDN2, CFH, KEAP1, NAA30, S1PR3, ERP27, AVPR2, GPX3, CHI3L1, TBCA, CNN3, IFT74, APPL2, COL4A1, ARMCX6, BCAN, MRPL52, CRIP2, TMEM47, CCN1, EDN1, ISCU, PRAF2, FXYD3, SNCG, QPCT, SH3YL1, RPS13, FAM20C, H2BC11, NDUFS5, TPGS1, SPINT1, GDF15, ARHGAP18, LSM5, SPATS2L, TSPAN3, CAPS, MRPL4, SFN, ZNF581, KCNMA1, IL32, LAMB1, RPL39, EPHB2, OAS3, TMEM176A, PSME1, SLC47A1, BLVRB, SPOCK1, EGFR, NOX4, XRCC4, S100A11, ATP1B1, ALDH7A1, GUCY1A1, SKP1, PRR15L, OXR1, HNRNPAB, PFN2, ANXA1, TNFRSF21, HLX, TINAGL1, SCN9A, PRUNE2, CAVIN1, KRCC1, LGALS3, SMDT1, CMYA5, POU5F1, MT1H, ARHGAP29, CCDC47, CMBL, SRSF5, HPN, TUBB4B, MSN, FGFBP1, RPS20, ATIC, POLR1H, C5orf15, CMPK2, RPL35, CYP27A1, DEMA1, BIRC2, IL18BP, GPHA2, TUBA1C, GPX4, TNFRSF12A, LAMA2, MZT2B, LYPD1, PNOC, EIF2S3, TFPI2, BGN, SLC9A1, MNS1, BHLHE41, MID1, HIPK2, FSCN1, DARS1, GOLT1A, SEM1, BBX, PFN1, BAX, FADS3, SCAF11, DAB2, RPL37, MUC16, ANXA11, PPP1R14A, H2AC6, MGP, TMEM59, VAV1, H1-2, RACK1, ZBTB10, OLFM4, RPL11, RTN4, SPP1, WIPF1, PTGIS, SLC44A2, RNF167, CPEB4, COL4A2, RPL21, AHCY, TNFSF10, ZNF75A, CD24, LDHB, RPS9, DHRS3, PDK4, DYNC2I2, SPX, BRWD1, MGLL, ATP9A, CD70, MAP3K8, TMEM160, PGM1, LITAF, JUN, NREP, EEF1A1, FOS, DEFB1, MINDY2, PEG3, VCAN, SDC2, MYADM, RBM43, MORF4L1, NRSN2, H4C3, C1RL, KLK6, MT2A, RPS26, CA12, NT5C3A, GCC2, SLC40A1, PHB2, JKAMP, TAP2, H1-0, MAPK10, CCL2, DSG2, SCIN, GAPDH, HLA-B, FXYD5, DTX3L, MFF, TSPAN1, GADD45B, CMTM8, ACTR3, ALDH1A1, CLDN7, RPL35A, PGLS, MX1, COX7A1, MGAT1, AREG, TMEM179B, FAM3C, RPL18A, SNRPD2, S100A1, NQO1, ADIRF, EIF3I, FKBP5, RPS11, RBP4, FXYD7, CADM3, PSMB10, RPL30, NDUFA3, C19orf33, THBS3, LAPTM4A, FUT8, BIN1, TCF19, FAM3B, FLRT3, B3GNT3, PHLDB2, CRACR2B, EHD1, TIMM13, SEMA4B, RPS6, PDIA3, SQLE, CYBC1, MCM3, LIMCH1, NTN4, LY6E, ATP1A1, C1R, SEMA3A, CLDN1, RNASEK, SLC2A3, INTS10, IMPDH2, RPL13, GSN, SPTSSA, ERRFI1, ARSA, MRPL42, TCIM, TAPBP, HLA-E, DRC12, DUSP10, GATM, ABCA4, MAML2, TIMP3, TMEM98, GRINA, RPL36, AKR1C3, WNT5B, EDEM2, INAFM1, AHNAK, ELOB, LYST, TST, FCHO1, RAP1GAP, AP1M2, PLA2R1, PRSS8, ITM2B, ALDOC, FXYD2, P4HA1, MGST3, ADRM1, EXOSC5, CAST, CCL20, TNFAIP3, MACC1, CES2, ZBED1, EIF2AK2, MRPS12, NUMBL, PSMD2, NFE2L3, CRIP1, IFI16, EML2, ALG1, PTP4A1, MPRIP, OGFR, PRTN3, S100A10, ATCAY, GSTO2, XPO1, RPL17, GNPNAT1, TMEM243, MRPL33, DBNDD2, ADGRG1, IMPA2, PIGP, ARF5, PRSS23, PLBD1, KHDRBS2, TPT1, TIMMDC1, CD34, SGCE, BCKDK, MYL6B, PFDN4, PMEPA1, KANK1, PAQR8, FLOT1, POLD4, ZNF254, BIK, TMPO, TUT7, STXBP6, ADISSP, SLC22A2, TMEM205, PSMD11, OAS1, RPL22L1, TMBIM1, KITLG, SPRY1, PPIC, CYFIP2, PXDN, ID2, ITPK1, ITGA10, FIGN, TEX264, SAMD9, EGR1, COXFA4L3, SELENOP, CRIM1, ATP5MF, RCC1, SHC1, TBL3, PALLD, IGBP1, DCAF13, COL6A1, AJM1, NMB, IFITM3, GLUL, ETS2, EPCAM, EPDR1, NUDT14, RETREG1, SPSB2, EIF2S2, PCBP1, HAND1, CTSC, HSF2, LIMK2, SERF2, SLURP2, SMAGP, CXCL14, SNCAIP, RPS2, HNRNPF, CYP51A1, NOB1, PTRH2, RBP5, MRFAP1, NAA20, NUCKS1, CKS1B, TM4SF1, SEC22B, HSPB8, CELSR2, PROM1, TFCP2L1, DSTN, MAN1A2, RPS18, PRAME, PDZD2, CCNL1, SRSF10, BEX3, SMG1, BTF3, S100A14, PRELID1, CD82, ERI1, GRB7, SIRPG, P2RY6, DHRSX, MYL11, KCTD11, CFI, PRNP, MGST1, ALDH8A1, SRGAP3, ARL4D, GSTP1, RIPK2, EIF3A, MTDH, PAM, CHCHD10, ERO1A, AP1S1, THY1, NET1, RPL36A, THUMPD1, ACTG1, INPP4B, KRT18, IVNS1ABP, PHIP, JAK1, NIBAN2, CHMP4C, UFC1, PHF3, BCAP29, LBHD1, MT1M, RASSF9, STUB1, EEIG1, DCTPP1, EPSTI1, ZBTB20, DEPTOR, RFTN1, SLPI, RPS14, UPK3B, ADAMTS1, KRT19, C3, SLC4A7, SLC25A23, SYT8, ABCA7, S100A16, PLOD2, FMR1, PDLIM5, LHX9, UBE2G2, CFB, PLLP, NAV1, HS3ST1, RPLP2, GSDMD, PSMC6, CDH6, TESC, ATL3, BNIP3L, DCDC2, TXN, POLR2I, APLP2, ZNF385D, CA2, SOD3, PPP3CC, LOXL2, ESYT2, RPL19, CSTB, SIM1, RPL26, EPC1, CLTRN, NHP2, LSR, EMP3, ZNF655, RND3, ANPEP, CALM2, CAV1, FAT1, YBX1, CTSL, CLDN16, PIM1, REX1BD, ITGA3, PPP4C, MT1F, AADAT, ID3, PPP4R3B, FKBP10, MT1X, CBX3, TNNI3, DDIT4, CD81, AKIRIN1, SLC39A14, MRPL28, HMGN3, IARS2, EIF5A, CLDN4, ADAM10, IFI27L2, UGT2B7, CYB5B, CST6, NINJ1, CD99, GLRX, RPS4X, UBD, GALT, JCAD, SOD2, SPARC, RPL8, MMP7, HADH, ACTB, TERF2IP, TUBB3, LRIG3, KCNQ1, PCP4, KLK10, BBIP1, EEA1, ZFP36L1, CRYZ, DHCR24, RB1CC1, ARHGEF28, CAVIN3, MAP1LC3B, TLE2, RGS3, IFI6, ACSL4, LCA5, PPP2R3A, IFI44L, HLA-C, RRAGA, LMO4, HSD3B7, SNRPE, NOLC1, HIP1, AIF1L, CRYM, GABRP, BEX2, RNF10, C11orf86, SCD, IFI27, AOC1, RPL38, CIAO2B, RALBP1, TNC, MYBL1, ROCK2, RPL7, OASL, CPVL, RHOF, PDE4D, ZNF277, CDC42EP1, TMEM220, RPL14, RPL37A, PAFAH1B3, ERG28, MYO1E, VCAM1, UBA52, NCOA3, PLEKHF2, MT-ND3, PARK7, MMP24, RPS28, H3C2, BHMT, RUFY2, LYPLA2, IGFBP7, LRATD2, SYT12, CD63, TFAP2A, NUP37, ANXA3, TACC1, MT1E, ANK3, CIT, HOXC10, PYCARD, GUK1, IFI35, DNAJC3, GFRA3, BAG2, PSAP, EHF, PDLIM4, ECE1, TMEM41A, PYDC1, BTN3A1, KTN1, DLGAP1, CXXC5, PISD, ZNF326, RPS27L, TSPAN9, CPQ, C12orf75, TRPS1, MUC1, ALKBH7, CSF1, EIF1AX, DAD1, BROX, RPS16, LTB, SERPINA1, PRDX4, MTCH2, GPRC5A, GIPC1, FADS2, LSM7, ATF3, FXYD1, CD74, RC3H2, MAL2, RPS19, SMIM24, CITED2, CCDC50, CISD3, RPL13A, LSM10, RPSA, AK4, GET3, HYI, CYP1B1, FTL, PLEKHA2, RPL32, PREX1, HMGA1, UAP1, HNRNPR, ILF2, CDK2AP2, PCYOX1, TXNRD1, ITM2A, SPINT2, SMNDC1, CCT3, ITGAV, NFIC, IL22RA1, MMP14, PRKACB, SLC25A37, EFEMP1, ST6GALNAC4, COL14A1, CTSH, ADD3, MAP3K13, LYPD2, PLAAT3, MCEE, LRP2, EVA1A, CLNS1A, VXN, RPS27A, RPL28, BRD4, SIGIRR, MXRA8, SAMD5, PTMS, H2BC12, PIGR, RPLP0, DHDH, DAG1, GJA1, BAG1, PADI1, RPL27, CRB3, LAGE3, LTF, RPS27, CALB2, CLDN15, PRPF40A, FCGRT, SPART, NGRN, SQOR, ITIH5, RPL4, CCSAP, PSMB2, FHOD3, CD9, ITGB6, MECOM, CLU, KMT2A, SASH1, POLR1F, MRPS16, RBPMS, SLC5A3, PTP4A2, SMIM5, CXADR, EEF1B2, BBOX1, GADD45GIP1, FOLR1, RHOC, STOM, CD46, POLR2H, TNFSF9, TSC22D3, NDUFC1, CCN2, FTH1, EPOR, ITGA11, NTS, UBB, UGT2A3, RPL31, ETHE1, RBBP6, MYOM3, C2, GPC4, RPS29, OLFM1, H2AJ, JUNB, SMIM22, SPACA9, LAPTM4B, YPEL2, SPTAN1, RPL29, RPS3, CDKN1A, ZNF43, AQP3, SIL1, CYBA, FHL1, CST3, MTLN, PPIA, BRI3BP, RASSF4, TGFBI, RPL22, CYB5A, LYPLA1, TMEM50B, RPL27A, HSPA8, LAD1, PIR, BUD31, C1S, RPS10, DTNB, CRABP2, AEBP1, GSTM3, BTNL9, S100A2, OAS2, TNF, SAA2, PMS1, ASS1, CDKN2A, RASD1, SMAD1, YBEY, TNNT1, CGNL1, RNFT1, SERTAD2, MAZ, GMDS, FBL, TMEM50A, DNAAF2, SRSF11
Column: Table_2.csv--Unnamed_0; Table_2.csv--gene
Caption: distinct sub-clusters on the basis of genes identified by differential gene expression analysis ( **Supplementary Table 2**)  Click here for additional data file

Paper: PMC9275834
